Paper: PMC7244123
Gene lists read by software from the paper's tables and supplementary files (Rummagene). Names were converted to human gene symbols, whatever the organism studied; row order is not kept.

Column: pone.0231813.s003.ods-S3-Classification_of_ligands_and_receptors; pone.0231813.s001.ods-S1-Receptor; pone.0231813.s004.ods-S4-Binding_sites_residues_from_PDB_files
Caption: (ODS)  Click here for additional data file
Genes (29): ADGRL3 ADIPOR1 ADIPOR2 AGTR1 AXL CCR5 CXCR4 EPHA3 EPHA5 EPHA7 FSHR GCGR GFRA1 GLP1R HCRTR1 HCRTR2 IFNAR2 IGF2R IL1R1 ITGA4 KIT NPR1 NTSR1 OPRL1 OPRM1 RXFP2 SORT1 TNFRSF21 TSHR

Column: pone.0231813.s001.ods-S1-one_of_the_first_ligands
Caption: (ODS)  Click here for additional data file
Genes (20): ADIPOQ AGT BRD2 CCL5 CXCL12 FLRT3 GAS6 GCG GPHB5 HCRT IFNA1 IGF2 IL3 INSL3 KITLG NTS PNOC POMC PTK2B SELPLG

Column: pone.0231813.s002.ods-S2-PDBs
Caption: (ODS)  Click here for additional data file
Genes (30): ADGRL3 ADIPOR1 ADIPOR2 AGTR1 AXL CCR5 CSF2RB CXCR4 EPHA3 EPHA5 EPHA7 FSHR GCGR GFRA1 GLP1R HCRTR1 HCRTR2 IFNAR2 IGF2R IL1R1 ITGA4 KIT NPR1 NTSR1 OPRL1 OPRM1 RXFP2 SORT1 TNFRSF21 TSHR

Column: pone.0231813.s006.ods-S6-Unnamed_1
Caption: (ODS)  Click here for additional data file
Genes (28): ADGRL3 ADIPOR1 ADIPOR2 AGTR1 AXL CCR5 CSF2RB CXCR4 EPHA5 EPHA7 FSHR GCGR GFRA1 GLP1R HCRTR1 HCRTR2 IGF2R IL1R1 ITGA4 KIT NPR1 NTSR1 OPRL1 OPRM1 RXFP2 SORT1 TNFRSF21 TSHR
